Paper: PMC9937104
Gene lists read by software from the paper's tables and supplementary files (Rummagene). Names were converted to human gene symbols, whatever the organism studied; row order is not kept.

Column: medi-101-e30501.nxml--ID
Caption: TCGA and CGGA datasets were shown in Tables 1 and 2. In TCGA dataset, 1**3**  The coefficients of included genesABCA5ABCG4ACAD11AGMOALDH1A3ALOX15BAPOBRBMP2CRABP1CYP2E1ECHDC2EPHA8FLT3HTR2CIL1APLCH2PLGLB1PNPLA5TSKUTTC7B
Genes (20): ABCA5 IL1A BMP2 HTR2C PLCH2 CYP2E1 ABCG4 PLGLB1 EPHA8 TSKU ACAD11 ALDH1A3 APOBR TTC7B PNPLA5 AGMO FLT3 CRABP1 ALOX15B ECHDC2
